Paper: PMC9573735
Gene lists read by software from the paper's tables and supplementary files (Rummagene). Names were converted to human gene symbols, whatever the organism studied; row order is not kept.

Column: molecules-27-06600.nxml--Similarity_Factor
Caption: It can be observed from **Table 7**  AMH SD oral immediate-release tablets characteristics similarity f2 factor matrixFormulationF1F2F3F4F5F6F7F8F9F10F11Commercial
Genes (9): ATP5PF, F10, F11, F2, F3, F5, F7, F8, F9
